Gene lists read by software from the paper's tables and supplementary files (Rummagene). Names were converted to human gene symbols, whatever the organism studied; row order is not kept.

Genes (5): PPDPF, PMVK, UBE2C, TRAPPC6A, MBD2
Column: main.nxml--Gene_name
Caption: The top 20 genes with altered expression according to RNA-seq data (**Table 8**)  Genes With Altered Expression According to RNA-seq Data Involved in HCC Cell Tumorigenesis and CSC PropertiesNCFZD3BCL6FN1CXXC4NRP1POU5F1PTPRJCTNNB1SNX9FBP1JAK2SOX2HMGB1SATB1LRP6CYP1B1SNAI1FZD1RRADNET1

Genes (20): FN1, SATB1, FBP1, SOX2, PTPRJ, SNAI1, BCL6, CYP1B1, POU5F1, NET1, NRP1, FZD3, RRAD, CTNNB1, LRP6, CXXC4, JAK2, SNX9, FZD1, HMGB1
Column: main.nxml--Gene

Paper: PMC8938476
